Paper: PMC11651773
Source: Rummagene, which extracts columns of genes from supplementary tables. Genes are given as human symbols even where the study used another organism, and not in the table's order.

Column: tcr-13-11-6136.nxml-Table_1-Gene
Genes (9): AQP9 AREG CLCF1 GRN PLAUR PTX3 SDC2 TNFRSF14 VGF
